Source: Rummagene, which extracts columns of genes from supplementary tables. Genes are given as human symbols even where the study used another organism, and not in the table's order.

Genes (10): CD163, GAPDH, HGF, IL10, IL6, MMP1, MMP2, MRC1, TIMP1, TNFSF12
Column: JCMM-28-e18507-s001.docx-0-Name

Paper: PMC11407755
